Paper: PMC12615995
Gene lists read by software from the paper's tables and supplementary files (Rummagene). Names were converted to human gene symbols, whatever the organism studied; row order is not kept.

Column: APHA-241-e70125-s001.xlsx-Proteins-Protein; APHA-241-e70125-s001.xlsx-LMM_results-Protein
Genes (82): CXCL13, TNFSF10, PTN, DCN, CD70, CCL2, ADA, TNFSF12, CXCL9, ICOSLG, ANGPT1, CXCL5, HMOX1, CCL17, CCL8, CSF1, ARG1, CX3CL1, VEGFA, CD40, LAMP3, GZMA, TNFSF14, CD28, CRTAM, KLRD1, CXCL1, CD274, CCL23, IL6, CD244, IFNG, CD40LG, CCL19, TNF, CD83, IL12RB1, PDCD1, IL15, PDCD1LG2, KIR3DL1, TNFRSF21, HGF, CD4, FGF2, TNFRSF4, CCL4, CCL7, GZMH, CD5, TNFRSF9, CD8A, EGF, FASLG, CA9, PGF, IL18, CXCL8, TNFRSF12A, IL13, CCL13, IL2, NOS3, IL10, NCR1, ADGRG1, IL5, ANGPT2, MMP12, CXCL11, TEK, CXCL12, IL7, CCL3, CCL20, CXCL10, IL33, CD27, IL4, MMP7, LAG3, GZMB
